Paper: PMC11848109
Source: Rummagene, which extracts columns of genes from supplementary tables. Genes are given as human symbols even where the study used another organism, and not in the table's order.

Column: mmc1.xlsx-Supplementary_Table_S1-Unnamed_1
Genes (236): SCGB3A2, ANXA4, HAO1, AHCY, GLO1, IL16, TNFRSF13B, PAPPA, COMT, CD40LG, DCN, FABP4, SUMF2, IL17D, FKBP4, PI3, ADGRG2, MCFD2, CRKL, PCSK9, TNFRSF10C, BOC, PRELP, REN, IL17RA, SIGLEC7, SSC4D, ALCAM, TNFRSF14, IGFBP1, TEK, PLAUR, PON3, TNFSF13B, CCL2, CSTB, SPON1, FBP1, TF, CEACAM8, PRSS8, PGLYRP1, APLP1, TNFRSF10A, IL1R1, MARCO, ANGPTL1, NPTXR, CD84, CD1C, CTSD, SELP, MMP3, EPHB4, GRAP2, CDH5, TYRO3, FABP2, TRRAP, TNFRSF11A, IL27, STK4, XCL1, PRSS27, IL6, APEX1, KYAT1, PAG1, MMP12, ROR1, TFF2, IL18, TYMP, SERPINA12, VCAN, CPB1, MERTK, IL36R, SEMA3F, DECR1, TREML2, FAS, ACE2, CA13, SERPINB8, LEP, METRNL, CTSO, HSPG2, ANPEP, VEGFD, ACP6, EGFR, ENTPD5, CHRDL2, SELPLG, CTSL, TXNDC5, GAL, CD4, MMP2, ANGPT1, IL1RN, CD79B, FCRL1, TFF3, HMOX1, PARP1, MMP7, TFPI, USP8, PRTN3, RNASE3, IL4R, SLAMF7, RARRES2, IDUA, HDGF, TNFRSF11B, SOD2, ITGB1BP2, CXCL16, ENO2, COL1A1, CD93, CTSH, ADAMTS13, CLMP, ARG1, REG4, CXCL1, LRIG1, ICAM2, PGF, ALDH1A1, CDHR5, ANGPT2, TNFRSF1B, PILRB, NOMO1, KLK6, LTBR, AXL, THBS2, CHIT1, ADM, DDC, PPP1R2, MB, GDF15, CHI3L1, CLEC5A, CTSZ, BAG6, ADGRE2, VSIG2, CLUL1, CA5A, GLRX, NADK, DAB2, SRC, TINAGL1, TSHB, CD2AP, ITGB2, CDH2, FAM3C, CCL3, PECAM1, CNTN1, PTX3, IGFBPL1, LPL, RTN4R, SORT1, HAVCR1, PDCD1LG2, KITLG, SDC4, CPA1, CCL15, CTRC, MPO, SOST, ENPP7, CASP3, LRP11, CCL17, SELE, AMBP, RETN, CCL16, NPDC1, SFTPD, SNAP23, CCL24, IL6R, SPON2, QDPR, AGRP, CCDC80, NECTIN2, THOP1, CD164, KLK10, DLK1, GHRL, SPP1, CD163, ANXA11, NPPB, IL1R2, MMP9, DPP7, IKBKG, CLSTN2, TGM2, GRN, MEPE, THPO, TIMP4, CANT1, TNFRSF1A, LILRA5, TNFRSF10B, ANGPTL7, DIABLO, AZU1, MEP1B, ITGB7, NQO2, IGFBP7, GP6, S100P, SERPINB6

Column: mmc2.xlsx-cis_SNPs_for_the_proteins-Unnamed_2
Genes (21): NECTIN2, MCFD2, CTSH, IGFBP2, LEP, PLAUR, SPP1, CCDC80, GDF15, TIMP4, PGLYRP1, IL6, CLEC5A, ANGPTL1, VCAN, EGFR, NPPB, METRNL, CHI3L1, CCL15, PTX3

Column: mmc2.xlsx-cis_SNPs_for_the_proteins-Unnamed_3; mmc2.xlsx-BMD_and_whole_body_composition-Supplementary_Table_S2_Sheet_3_Mendelian_randomisation_analysis_of_proteins_with_Bone_Mineral_Density_BMD_and_whole_body_composition; mmc2.xlsx-Falls-Supplementary_Table_S2_Sheet_4_Mendelian_randomisation_analysis_of_proteins_with_falls; mmc2.xlsx-Steiger_BMD_and_body_composit-Unnamed_2; mmc2.xlsx-Steiger_Falls-Supplementary_Table_S2_Sheet_10_Mendelian_randomisation_Steiger_analyses_for_falls
Genes (23): GDF15, LEP, IGFBP2, CLEC5A, CCDC80, CCL15, MCFD2, SOST, EGFR, PGLYRP1, PLAUR, NPPB, CHI3L1, IGFBP1, VCAN, IL6R, PTX3, ANGPTL1, NECTIN2, TIMP4, METRNL, CTSH, SPP1

Column: mmc2.xlsx-Femoral_fracture-Supplementary_Table_S2_Sheet_2_Mendelian_randomisation_analysis_of_proteins_with_femoral_fracture; mmc2.xlsx-Steiger_Femoral_fracture-Supplementary_Table_S2_Sheet_7_Mendelian_randomisation_Steiger_analyses_for_femoral_fracture
Genes (22): NECTIN2, METRNL, GDF15, SPP1, PLAUR, CCDC80, CCL15, MCFD2, EGFR, PGLYRP1, LEP, CLEC5A, IGFBP2, PTX3, IL6R, VCAN, TIMP4, CTSH, ANGPTL1, IGFBP1, SOST, CHI3L1

Column: mmc2.xlsx-Grip_strength-Supplementary_Table_S2_Sheet_5_Mendelian_randomisation_analysis_of_proteins_with_grip_strength; mmc2.xlsx-Lower_limb_fat_distribution-Supplementary_Table_S2_Sheet_6_Mendelian_randomisation_analysis_of_proteins_with_lower_limb_fat_distribution; mmc2.xlsx-Steiger_Grip_Strength-Supplementary_Table_S2_Sheet_9_Mendelian_randomisation_Steiger_analyses_for_grip_strength
Genes (21): EGFR, CHI3L1, NECTIN2, CCL15, SOST, VCAN, GDF15, IGFBP2, IGFBP1, TIMP4, PLAUR, MCFD2, CCDC80, PGLYRP1, CLEC5A, PTX3, SPP1, LEP, NPPB, ANGPTL1, IL6R

Column: mmc6.xlsx-Genes_-150kbp_of_MR_sig_SNP-Unnamed_4
Genes (49): CLEC5A, CCDC80, IGFBP5, CD300LG, MEPE, SHE, MGAM, DRAXIN, PKD2, SMARCAL1, MEOX1, MFN2, PRSS37, CFAP97D1, IGFBP2, SPP1, BTLA, VCAN, AQP10, PTX3, IL6R, DHX8, OR9A4, KIAA2013, ATP8B2, DUSP3, CHRNB2, CLCN6, SOST, ATG3, SLC35A5, RPL37A, TAS2R38, NPPB, MTHFR, TDRD10, MPP2, SYN2, PLOD1, AGTRAP, IBSP, TIMP4, VEPH1, HAPLN1, ADAR, MPP3, UBE2Q1, NPPA, C1orf167

Column: mmc7.xlsx-MR_sig_SNP_-_gene_expression-Unnamed_1
Genes (33): MEOX1, MTHFR, PLOD1, PKD2, RPL37A, SMARCAL1, IGFBP5, AGTRAP, CLCN6, VCAN, BTLA, SYN2, SPP1, DHX8, TDRD10, IGFBP2, MPP2, MPP3, AQP10, CCDC80, ATG3, CLEC5A, SHE, NPPA, SLC35A5, CHRNB2, MFN2, DUSP3, TIMP4, IL6R, MGAM, NPPB, DRAXIN
